Gene lists read by software from the paper's tables and supplementary files (Rummagene). Names were converted to human gene symbols, whatever the organism studied; row order is not kept.

Genes (6): GON7, LAGE3, OSGEP, OSGEPL1, TP53RK, TPRKB
Column: v1.xml-Table_2-Major_depression

Paper: PMC8005497
